Paper: PMC9549141
Gene lists read by software from the paper's tables and supplementary files (Rummagene). Names were converted to human gene symbols, whatever the organism studied; row order is not kept.

Column: Table_8.xlsx-Gene_List-DEGs_associated_with_vaccination_status_post-removal_of_timepoint_DEGs
Caption: by overlapping glmmSeq–Vaccination and GLM-QLF testing results, post-removal of DEGs identified in Timepoint evaluation (**Supplementary material 8**)  Click here for additional data file
Genes (89): AOX1 ARL4D ARL6IP6 ARSJ BANP C3 CACYBP CCDC6 CCT2 CELF1 CNMD CNOT4 CSRNP2 DAPK2 DDX55 DNAJA4 DNAJB1 DNAJB4 EIF1AD FBXL14 FKBP4 GTF2A1 H2BC15 H3C8 HEXA HEXD HSP90AB1 HSPA14 HSPA1A HSPA4 HSPA6 HSPD1 HSPH1 IQCB1 KAT2A KCTD13 LAMP3 MANSC1 MAST4 MAT2A MDM4 MECR NDOR1 NFKBID NUTF2 POU2F1 PRDM2 PSPH PTPRB PUS10 RAB11FIP3 RBM33 RCHY1 RCSD1 REPS1 RESF1 RUBCN SCML4 SH2D3C SLC35B4 SLC39A10 SLC5A3 SMAD3 SPEN SPG11 SS18L1 STAP1 STIP1 STK35 SYCE2 SYMPK SYVN1 TBXA2R THBD THOP1 TMEM39A TOMM34 TRAF2 UBN2 USPL1 VCAN XPNPEP3 XRCC2 ZBTB40 ZBTB41 ZC3HAV1 ZFAND2A ZFP28 ZNF473

Column: Table_8.xlsx-Gene_List-Unnamed_2
Caption: by overlapping glmmSeq–Vaccination and GLM-QLF testing results, post-removal of DEGs identified in Timepoint evaluation (**Supplementary material 8**)  Click here for additional data file
Genes (16): AOX1 ARL4D C3 CNOT4 DAPK2 GTF2A1 H2BC15 IQCB1 POU2F1 PUS10 RESF1 SMAD3 SPG11 STAP1 THBD ZBTB41

Column: Table_8.xlsx-Gene_List-Unnamed_3
Caption: by overlapping glmmSeq–Vaccination and GLM-QLF testing results, post-removal of DEGs identified in Timepoint evaluation (**Supplementary material 8**)  Click here for additional data file
Genes (75): ARL6IP6 ARSJ BANP C3 CACYBP CCDC6 CCT2 CELF1 CNMD CSRNP2 DDX55 DNAJA4 DNAJB1 DNAJB4 EIF1AD FBXL14 FKBP4 H3C8 HEXA HSP90AB1 HSPA14 HSPA1A HSPA4 HSPA6 HSPD1 HSPH1 KAT2A KCTD13 LAMP3 MANSC1 MAST4 MAT2A MDM4 MECR NDOR1 NFKBID NUTF2 PRDM2 PSPH PTPRB RAB11FIP3 RBM33 RCHY1 RCSD1 REPS1 RUBCN SCML4 SH2D3C SLC35B4 SLC39A10 SLC5A3 SMAD3 SPEN SS18L1 STIP1 STK35 SYCE2 SYMPK SYVN1 TBXA2R THBD THOP1 TMEM39A TOMM34 TRAF2 UBN2 USPL1 VCAN XPNPEP3 XRCC2 ZBTB40 ZC3HAV1 ZFAND2A ZFP28 ZNF473

Column: Table_7.xlsx-Gene_List-glmmSeq_-_Timepoint
Caption: comparisons: (1) T1 vs. T3, (2) T1 vs. T4, and (3) T2 vs. T4 (**Supplementary material 7**)  Click here for additional data file
Genes (940): A4GALT ABCA2 ABCB1 ABCC11 ACOT7 ACSL3 ACTL8 ADAMTS1 ADAMTS12 ADAMTS15 ADAMTS7 ADAMTSL4 ADGRA3 ADGRB2 ADGRL1 ADORA3 AFTPH AGAP1 AGAP2 AHI1 AK2 ALAD ALCAM ALG3 ALKAL2 ALOX15 ALOX5 ALPK2 AMZ1 ANAPC11 ANKRD45 AOAH AOC3 AP1M1 AP2A1 AP2M1 APEX1 APLN APOBR APP AREG ARHGAP12 ARHGAP25 ARHGAP33 ARHGAP39 ARHGDIA ARHGEF10L ARHGEF3 ARID3B ARID4A ARL2 ARL6IP6 ARMCX5 ARPC5L ARPP21 ARSH ARSJ ASAP3 ASB2 ASPRV1 ASPSCR1 ASZ1 ATAD1 ATG9A ATN1 ATP11C ATP12A ATP2B4 ATP4B ATP5IF1 ATP6V0D1 ATXN10 AURKB AUTS2 AVL9 B3GALT2 B3GALT5 B3GAT1 B4GALT6 BAHCC1 BANK1 BAP1 BATF BCL11B BCL7A BCL9L BEAN1 BEGAIN BHLHE40 BIRC2 BLK BLZF1 BMF BMPR1B BOLA1 BOP1 BSPRY C1QTNF12 CAB39L CACNA1A CACNA1C CACNA1H CAMK1 CAPN15 CAPN3 CARNS1 CASKIN2 CASP2 CASS4 CASZ1 CBX2 CCDC186 CCN5 CCNF CCNG1 CCNG2 CCR10 CCR3 CD1B CD209 CD247 CD276 CD300LB CD320 CD53 CD72 CD80 CDADC1 CDC14B CDC20 CDC25B CDC42BPA CDCA7 CDCP1 CDH2 CDK14 CDKL2 CDKL4 CDKN2B CDT1 CEBPE CELSR3 CENPV CFL1 CFLAR CHCHD10 CISD2 CLASP1 CLCN1 CLEC1B CLINT1 CLN6 CMTM3 CMTM6 CMTM8 CNKSR1 CNN3 CNOT3 COBLL1 COL18A1 COLQ COPG1 CORO7 COX6A2 COX6B2 CPPED1 CPT1A CPZ CRBN CREBRF CRIP2 CRK CRYBA4 CSDC2 CTDP1 CTLA4 CTXN1 CUTA CYB5R2 CYC1 CYP2S1 CYSLTR1 CYSLTR2 CYTH3 CYTIP DAB2 DAB2IP DACH1 DAPP1 DBN1 DCHS1 DCTPP1 DDR1 DDX51 DDX54 DECR2 DEGS2 DENND5B DGKE DIO2 DIP2C DIRAS2 DMTN DNAH7 DOCK5 DOK7 DOT1L DPF1 DPP6 DRAP1 DRD4 DSP DTNBP1 DTYMK DUSP23 DUSP4 DUSP7 DYNC1LI2 DYNC2I2 EBI3 EDIL3 EDNRB EED EEPD1 EFNA1 EFR3B EGLN2 EGR1 EGR2 EIF2AK3 EIF3B EIF3L EIF5A EIF5A2 ELAPOR2 ELOVL5 EMB EMC8 EMID1 EML5 EMP2 EMP3 ENHO ENOX1 ENPP4 EPB41L4A EPPK1 EPS8 ESYT1 EVA1B EXOSC6 EXT1 FADS3 FAM13B FAM171B FAM222A FAM3C FAM78A FANCE FANCM FARP1 FBL FBLIM1 FBP1 FBXL17 FBXL3 FBXO34 FCGRT FCHO1 FCRL5 FCRL6 FCRLA FGD4 FKBP1A FLNB FLVCR2 FNBP1L FOLR3 FOXO6 FOXP4 FRAT1 FRRS1 FSCN1 FSD1 FSTL3 FUCA2 FZD3 FZD5 G6PC3 GADD45B GALNT4 GAREM1 GATA1 GATA3 GCA GCKR GCLM GCSAM GDAP1 GDPD3 GFI1B GFRA1 GFUS GLMP GLOD5 GLS GPAA1 GPBP1L1 GPC2 GPD1L GPR25 GPR34 GPR35 GPR4 GPRC5B GPS1 GPS2 GRB14 GTF2B GUK1 GXYLT2 GYG2 H1-10 HABP4 HBA1 HCFC1R1 HDAC4 HDAC7 HGH1 HHLA2 HIF1A HMGA1 HMGCS1 HNRNPH3 HOOK2 HOPX HPCAL4 HPGD HPS4 HR HS6ST2 HSD17B12 HSF1 HSPA6 HSPB8 ICAM1 ICAM3 ID3 IDH2 IDH3G IDO1 IFNLR1 IGDCC3 IGF2BP3 IGSF9B IKBKE IL12RB2 IL15 IL17REL IL5RA INHBB INPPL1 INTS1 INTS11 IPO11 IPO5 IPO9 IRAG2 IRF8 ISLR ITGA5 ITGA9 ITGAD ITGAM ITPRIP ITPRIPL2 ITSN2 JADE1 JDP2 KANK1 KANK4 KANSL2 KATNB1 KBTBD2 KCNIP3 KCNMA1 KCNMB1 KCNQ4 KCP KCTD1 KDM5B KIF13B KIF7 KIR2DL5A KLF11 KLF13 KLF4 KLHL14 KLHL5 KRT1 KRT10 KYNU LAMA4 LAMC2 LAPTM4A LARP6 LCAT LIMD1 LIMS2 LIN7A LINGO2 LIX1L LMOD3 LONP1 LOXL4 LPAR5 LRP5 LRRC32 LRRC8A LRRC8E LRRK2 LRRN2 LTBP1 LUZP1 LYPD6 LZTS1 MAGED1 MAML3 MAN1C1 MAP2K6 MAP3K8 MAP3K9 MAP4K3 MAPK8IP1 MAPT MARK1 MAT2B MBD3 MBOAT2 MCF2 MCL1 MCM2 MCM4 MCM5 MDK MDM2 MED13 MED24 MED27 MEGF6 MEN1 MEST METRNL MEX3B MFAP2 MFGE8 MGAT3 MGAT4D MIF MLLT1 MOB1A MOBP MOSPD3 MPDZ MPO MRI1 MRPL36 MRPL57 MRPS7 MT-ATP6 MT-CO3 MTA1 MTCL2 MTHFD1 MTHFD2 MTPN MTSS1 MUC13 MUC6 MVB12B MXD3 MXI1 MXRA5 MYBBP1A MYBL2 MYC MYCN MYH14 MYLIP MYO18B MYO19 MYO1E MYO5B MYO7B MYRF N4BP1 NAA40 NAALADL1 NAB1 NACC1 NANOS1 NAV2 NCALD NCAPD2 NCAPD3 NCBP2AS2 NCF2 NCOA7 NCS1 NDFIP2 NDST3 NDUFA7 NDUFB10 NDUFB7 NDUFS8 NEB NELL2 NEURL1 NEUROD4 NFKB2 NFKBIA NFRKB NGEF NHS NIBAN2 NIN NKX3-1 NME4 NME8 NMUR1 NOC4L NOL4L NOL6 NONO NPDC1 NPEPPS NR3C1 NRROS NT5C2 NUDT9 NUP62 NUPR1 NXN OASL OGN OPLAH OTUB2 OTUD7B OVCA2 P2RY10 P2RY8 PA2G4 PABPC4 PACSIN1 PAK6 PALLD PARP14 PARP9 PATJ PAX2 PBX1 PCBP3 PCGF5 PCMTD1 PCSK6 PCYOX1L PDCD4 PDE4C PDE9A PDIA4 PDLIM2 PEG10 PERP PES1 PFAS PGM3 PHACTR2 PHC1 PHF19 PHPT1 PICALM PIK3R3 PIKFYVE PIM1 PKNOX2 PLAG1 PLEKHA3 PLEKHD1 PLEKHH1 PLEKHH2 PLIN3 PLK2 PLP2 PLPP7 PLPPR5 PLVAP PLXNA1 PLXNB1 PLXNB2 PNMA1 PNMA2 PNPLA7 PODNL1 POLA2 POLE POLR2L POLR3H POLRMT POU6F1 PPARGC1B PPDPF PPIP5K1 PPP1R14B PPP1R3E PPP2R1A PRDM16 PRDM8 PRELID1 PRG3 PRKCG PRLR PRNP PROM1 PRR36 PRRT1B PSD3 PSMB2 PSMD11 PSMD3 PSME3 PTBP1 PTBP3 PTGER2 PTP4A2 PTPN1 PTPRJ PTPRS PURA PXDN PXYLP1 PYCR1 PYCR3 PYGM PYGO1 R3HCC1L RAB18 RAB27A RAB29 RAB2B RAB34 RAB44 RAB7A RAET1G RALGPS2 RANBP1 RAP1GDS1 RASGRP3 RASL10B RBBP9 RBFOX3 RBM19 RBM7 RCC1L RCHY1 REEP1 REXO4 RFC2 RFX2 RFX5 RGS1 RGS12 RGS18 RHBDF1 RHBDF2 RHOBTB2 RIMBP3B RIN2 RND3 RNF122 RNF19A RNPS1 RPL18A RPL28 RPL38 RPS15 RPS16 RPS2 RPS6KA2 RRAGD RRP12 RTL6 RTL8C RUVBL1 RUVBL2 S100A14 S1PR1 SANBR SAPCD2 SAR1B SBK1 SC5D SCAND1 SCIMP SCN2A SDC4 SEL1L3 SELENOK SEMA4C SEMA5B SEPHS1 SEPTIN9 SERPING1 SETBP1 SF3A1 SFT2D2 SGCE SH2D7 SHARPIN SHCBP1L SHISA7 SHMT2 SHOC2 SIK1 SIPA1 SIVA1 SLC12A2 SLC16A11 SLC25A20 SLC25A22 SLC25A43 SLC29A1 SLC29A4 SLC2A3 SLC35A4 SLC38A5 SLC38A9 SLC44A1 SLC46A1 SLC46A3 SLC5A7 SLC6A2 SLC7A11 SLC9A7 SLC9B2 SLCO4A1 SLFN11 SLIT1 SMAD7 SMIM14 SMIM15 SMPD3 SMPDL3A SNAP23 SNTB1 SNX17 SNX18 SNX9 SOCS2 SOCS5 SOX13 SOX4 SOX5 SPRED2 SPRY4 SRGAP1 SRM SSBP3 SSBP4 SSPN SSR4 SSRP1 ST6GALNAC2 ST8SIA1 STARD10 STK17A STK25 STMN1 STMN3 STON2 STUB1 STX7 STXBP3 SUCO SUSD1 SV2B SYN1 SYNE1 SYNE3 SYT8 SYTL2 TAF10 TAGLN2 TARP TBCC TBK1 TBL3 TBX21 TCAF1 TCF4 TCF7 TDP1 TEAD3 TEC TECR TENT4B TEPSIN TET1 TFAP4 TGS1 TH THAP4 TIAM1 TIGIT TIMP1 TK1 TKFC TLCD3A TLE1 TLE2 TLE4 TLE5 TLL2 TLR6 TMCC3 TMEM156 TMEM160 TMEM238 TMEM250 TMEM256 TMEM38A TMEM40 TMEM59 TMEM64 TMEM87A TMEM9 TNFAIP3 TNIP3 TOR4A TP53 TPM1 TPPP TPPP3 TRABD2B TRAF4 TREM2 TREML2 TRIB3 TRIM25 TRIM46 TRIM56 TRIM66 TRIP13 TRMT1 TRMT2A TRNT1 TRPC3 TRPV4 TSC22D1 TSKU TSPAN11 TSPAN2 TSPAN9 TSSC4 TTC39B TUBA1B TUBA1C TUBB TUBB3 TUBB4B TXNDC11 TYMS UBA52 UBALD1 UBAP2 UBE2C UBE2Q2 UBE2S UBE2W UBIAD1 UBL3 UCK2 UGCG UHMK1 URM1 USP12 USP13 USP5 UTP6 UVRAG VCPIP1 VGF VGLL4 VPS25 VSTM2L VWA2 WDFY4 WDR35 WDR47 WDR83OS WEE2 WHRN WNT5A WSB2 XKR5 XPNPEP2 YIF1B YWHAQ ZBED3 ZBTB38 ZBTB43 ZBTB46 ZC3H12A ZC4H2 ZDHHC12 ZDHHC17 ZDHHC8 ZFHX2 ZMAT1 ZMIZ1 ZNF214 ZNF358 ZNF414 ZNF428 ZNF438 ZNF444 ZNF462 ZNF467 ZNF496 ZNF516 ZNF575 ZNF628 ZNF746 ZNF777 ZNF865 ZNHIT1 ZNRF1 ZNRF3 ZP2 ZP3 ZRANB1

Column: Table_7.xlsx-Gene_List-QLF_-_Shared_in_T1vsT3
Caption: comparisons: (1) T1 vs. T3, (2) T1 vs. T4, and (3) T2 vs. T4 (**Supplementary material 7**)  Click here for additional data file
Genes (119): ADAMTS12 AFG2B ALOX15 ALOX5 AP2A1 ARHGDIA ARMC8 ATP5MC2 AVL9 CAMK1 CCNL2 CFL1 CHD2 CNIH2 COG3 CPT1A CRBN CREBRF CSTB DCTN6 DCTPP1 DCUN1D2 DDX54 DRAP1 DYNC2I2 EIF3F EIF3L EIF5A FBP1 FBXO9 FCGRT FCRL6 FKBP1A FNBP4 FSCN1 FUCA2 GFI1B GGT7 GOLGA1 GPS1 H1-10 HMGA1 HNRNPH1 HNRNPH3 HOOK2 IGF2BP3 IL5RA JADE1 KBTBD2 KCNK6 KIAA2013 KLF13 LIG4 LRRC32 LYRM4 MAP3K8 MIF MINDY3 MRPL36 MSANTD2 MXD3 MYBBP1A NDUFA7 NDUFAF7 NDUFB7 NONO NUP62 OTUD7B PA2G4 PCMTD1 PDXP PEG10 PIKFYVE PIP4K2C PLP2 POLR2L PPP1R14B PPP2R1A PRDM16 PRELID1 PRKCG PRR7 PSKH1 PYGM RAB27A RAB44 RANBP1 RBM39 RPL28 RPS2 RUFY3 SF3B1 SH3BGRL3 SIVA1 SLC35A4 SLC7A11 SSR4 TAF15 TAF1A TARDBP THAP4 THOC6 TIAL1 TK1 TKFC TMEM160 TMEM250 TP53 TUBB3 UBE2Q2 UFSP2 UPF3B WDR35 ZBTB43 ZC3H4 ZMYM2 ZMYM5 ZNF93 ZRSR2

Column: Table_7.xlsx-Gene_List-QLF_-_Shared_in_T1vsT4
Caption: comparisons: (1) T1 vs. T3, (2) T1 vs. T4, and (3) T2 vs. T4 (**Supplementary material 7**)  Click here for additional data file
Genes (50): ADGRB2 ALOX15 ARHGAP12 ATP12A B3GAT1 BEAN1 CACNA1C CAMK1 CD80 CDCA7 DAPP1 DBN1 DCTPP1 DOK7 FAM78A FUCA2 HMGA1 HR HSPB8 IFNLR1 IGF2BP3 IL17REL IL5RA KBTBD2 MAP3K8 MAP4K3 MXI1 NCF2 NEB NME4 PEG10 PIKFYVE PLXNA1 PNMA2 PPARGC1B RHBDF1 SBK1 SEL1L3 SLC7A11 SPRED2 SSPN ST8SIA1 TMEM160 TSC22D1 TSPAN2 TUBB TUBB3 WSB2 ZBTB43 ZC3H12A

Column: Table_7.xlsx-Gene_List-QLF_-_Shared_in_T2vsT4
Caption: comparisons: (1) T1 vs. T3, (2) T1 vs. T4, and (3) T2 vs. T4 (**Supplementary material 7**)  Click here for additional data file
Genes (16): ADGRB2 ALOX15 CEBPE DECR2 FBP1 FUCA2 HR IGF2BP3 IL17REL IL5RA MXI1 PLXNA1 PXYLP1 SLC7A11 ST8SIA1 TEX22

Column: Table_7.xlsx-T2_vs_T4_Pathways-Input
Caption: comparisons: (1) T1 vs. T3, (2) T1 vs. T4, and (3) T2 vs. T4 (**Supplementary material 7**)  Click here for additional data file
Genes (8): ALOX15 DECR2 FBP1 FUCA2 IL5RA PLXNA1 SLC7A11 ST8SIA1

Column: Table_7.xlsx-T2_vs_T4_GO_Terms-Input
Caption: comparisons: (1) T1 vs. T3, (2) T1 vs. T4, and (3) T2 vs. T4 (**Supplementary material 7**)  Click here for additional data file
Genes (16): ADGRB2 ALOX15 CCL14 CEBPE DECR2 FBP1 FUCA2 HR IGF2BP3 IL17REL IL5RA KLRC1 PLXNA1 PXYLP1 SLC7A11 ST8SIA1
